Gene lists read by software from the paper's tables and supplementary files (Rummagene). Names were converted to human gene symbols, whatever the organism studied; row order is not kept.

Genes (305): ABCC3, ABCF2, ABHD12, ABHD4, ABI2, ACTC1, ADAMTS7, ADAMTS9, ADGRV1, ANGPT1, APEX1, APOA1, APOA5, ARHGAP6, ARL5B, ASB14, ASB18, ATP13A1, ATP2A1, ATRIP, ATRX, ATXN10, AVPR1A, B4GALT4, BAX, BID, BLNK, BMP2, BMP6, BMS1, BRCA1, BRD3, C1GALT1, C3, C5, CALD1, CALR, CAPN8, CAPN9, CASP2, CASP3, CASP6, CBX7, CCDC102A, CCT5, CDC25A, CDC25B, CDC6, CDCA5, CDH11, CDK7, CEBPA, CEBPD, CEBPG, CENPE, CHAF1B, CHD5, CHD6, CHEK1, CHFR, CHMP2B, CHPF, CKS1B, CLEC11A, CLIC4, CMKLR1, CMPK2, CNST, CPT1A, CRABP2, CREB3, CTSL, CTSZ, CYP11B1, CYP2R1, CYP2U1, CYP46A1, CYP8B1, DCK, DDHD2, DDX60, DEGS1, DES, DHCR7, DHX30, DIO2, DIS3L, DLX3, DMGDH, DNAI7, DNAJB11, DNAJC21, DNAJC3, DNAJC9, DPH5, DUS4L, EDEM3, EDNRB, EFEMP2, EHF, EIF4G1, ELL, ELMO3, ELOVL5, EML4, ENTPD2, ENTPD7, EXO1, EZH2, EZR, FADS1, FADS2, FAP, FBXL14, FBXO30, FBXO31, FBXO44, FDPS, FOSL2, FOXO1, FUBP1, GALC, GANAB, GART, GATM, GCLM, GNA13, GPC4, GPCPD1, GPKOW, GPR157, GPRC5C, GSN, HBE1, HBS1L, HBZ, HIF1AN, HLCS, HNRNPR, HPGDS, HPS3, HSD3B7, HYKK, HYOU1, INTS10, INTS2, ITGA11, ITLN1, KCNK6, KIF22, KRT1, KRT2, KSR1, LAMA4, LAMB1, LAMB4, LARP4, LMNA, LPP, LSM2, LVRN, MAFB, MARK1, MBL2, MBNL1, MCM2, MCM3, MCM6, MEP1B, MGP, MLH1, MLKL, MLX, MMP11, MMP14, MMP3, MMP9, MPO, MSS51, MTHFD1L, MUC2, MUTYH, MYLK, NAF1, NEB, NEK7, NFIB, NFIC, NOP56, NR1D1, NRF1, NSUN2, NUMBL, OS9, OTUD1, P2RY1, PAK2, PAPPA2, PARN, PDCD4, PDE2A, PDE7A, PDGFA, PGAM5, PGM5, PHEX, PHOSPHO1, PIM3, PLCG2, PLOD3, PLTP, POC5, POFUT4, POLE, POLE2, POR, PRMT1, PRPH, PSME3, PTCD1, PTGES3, QKI, QTRT2, RAB2A, RAB39B, RAD18, RANGAP1, RBBP6, RBBP7, RBL1, RBM14, RCC1, RECQL5, RETSAT, RFC1, RGL2, RNASEH2B, RNF180, RNPS1, RPAP1, RRBP1, RRM1, SCPEP1, SELENBP1, SESN2, SFRP5, SLBP, SLC16A10, SLC16A12, SLC16A6, SLC35A2, SLC35A4, SLC45A3, SLC7A6, SMARCAD1, SMUG1, SNRPA1, SPART, SPOP, SPR, SRC, SRP14, STAT5B, STX6, SUPT20H, SYNE1, SYT8, TAF1B, TARBP2, TAT, TBX1, TCAP, TDG, TESK2, TFDP2, TFIP11, TGFB2, TGIF1, TMLHE, TNS1, TOP1, TP53INP2, TPM4, TRIM65, TRPM2, TRPV3, TRRAP, TSLIG3B, TSPAN3, TTN, TXNIP, TYW3, U2AF2, UBLCP1, UTP20, VAMP7, VIM, VKORC1, WNT11, WSB1, XPO5, XPOT, YKT6, ZDHHC6, ZMPSTE24
Column: Table_4.xlsx-Annotation-Unnamed_12; Table_3.xlsx-A_THvsControl-Unnamed_18
Caption: control groups. These analyses revealed 128 significantly enriched GO categories (q < 0.05) ( **Table S4**)  Click here for additional data file

Genes (72): ABCB5, ACTA2, ADAM12, AGXT, ANGPT2, APOE, ARL5B, C3, CAPN8, CAPN9, CASP1, CD109, CD2AP, CMKLR1, CNDP1, COQ6, DSP, DST, DUS1L, EDNRB, EEF1A1, EEF2, EIF3A, EPHX1, FOXO6, G6PC1, GAS1, GCNT4, GPC1, H2BC21, HPGD, HPGDS, JUNB, KERA, KRT1, KRT2, LITAF, LUM, MADCAM1, MALT1, MGP, MPO, MTSS1, MUC5AC, MUTYH, MX1, NEK6, NUP85, OCLN, OMD, PAK2, PHF20, PIF1, PREP, RAPGEF5, RGMA, RSF1, SFRP2, SGK3, SPART, STAT1, STYK1, TAGLN, TBX4, TCAP, TF, TFAP2C, TMLHE, TP63, TRPM2, TUBB, UPK1B
Column: Table_3.xlsx-B_TH_CHXvsCHX-KO_Name
Caption: 419 were downregulated (|log2FC| ≥ 1, padj value < 0.05) ( Figure 1A ; **Table S3**)  Click here for additional data file

Genes (1574): A4GNT, AASS, ABAT, ABCA1, ABCA2, ABCA8, ABCB11, ABCB5, ABCB7, ABCC1, ABCC3, ABCC4, ABCC5, ABCF2, ABHD11, ABHD12, ABHD2, ABHD6, ABR, ABTB3, ACAA1, ACACA, ACACB, ACAD11, ACAD8, ACMSD, ACOD1, ACOT11, ACOT7, ACOX1, ACP5, ACTA1, ACTA2, ACTC1, ACTG2, ACY1, ADAM12, ADAM28, ADAM33, ADAMTS1, ADAMTS5, ADAMTS7, ADAMTS9, ADCY6, ADGRA2, ADGRA3, ADGRB1, ADGRD1, ADGRE1, ADGRG2, ADGRL3, ADGRL4, ADO, ADORA2B, ADPGK, ADPRM, ADPRS, AFF1, AFF4, AGL, AGPAT5, AGR3, AGTR2, AGXT, AGXT2, AHR, AIF1, AIMP2, AKAP12, AKAP13, AKAP7, AKAP8, AKR1D1, AKT1, ALG11, ALG5, ALKBH5, AMOT, AMPH, ANGPT2, ANKIB1, ANKRD27, ANKRD28, ANKRD44, ANKRD52, ANLN, ANXA1, ANXA2, ANXA3, ANXA4, ANXA6, AOAH, AP1B1, AP1G1, AP2M1, AP4E1, AP4S1, AP5B1, APEH, APEX1, APLF, APLN, APLNR, APOB, APTX, AQP1, AQP3, ARF1, ARGLU1, ARHGAP10, ARHGAP39, ARHGAP5, ARHGAP9, ARHGEF11, ARHGEF15, ARHGEF18, ARHGEF25, ARHGEF28, ARHGEF37, ARHGEF5, ARID2, ARID4B, ARL4A, ARL5B, ARL5C, ARNT, ARPC2, ARSG, ASB11, ASB12, ASB14, ASB18, ASB2, ASB6, ASB8, ASCC2, ATF1, ATF5, ATG3, ATOH8, ATP12A, ATP13A1, ATP2A1, ATP2A2, ATR, ATRX, ATXN10, AURKB, AXIN1, B3GALT1, B3GALT2, B3GNT5, B3GNT7, B4GALT1, B4GALT4, BAAT, BACE1, BACE2, BAD, BAG1, BAG2, BARD1, BASP1, BAX, BBS12, BBS5, BCL10, BCL2L10, BCL2L2, BCL3, BDNF, BGN, BICD1, BICDL1, BID, BLOC1S1, BMP2, BMP4, BMS1, BNIP1, BNIP2, BNIP3, BOC, BRAF, BRD2, BRD4, BRPF1, BSCL2, BTBD10, BTBD7, BUB1, C1GALT1, C1QB, C1QC, C1R, C1S, C2, C3, C5, C6, C9, CA2, CABIN1, CACNA1S, CACNB2, CALCR, CALD1, CALR, CAMK1, CAMK2B, CAPN14, CAPN15, CAPN7, CAPN8, CAPN9, CAPZB, CASP10, CASP2, CASP3, CASP6, CASP7, CAV1, CAV2, CBL, CBR1, CCDC15, CCDC92, CCN1, CCN2, CCNA2, CCNB1, CCND2, CCNG2, CCT5, CCT8, CD109, CD2AP, CD34, CD69, CD84, CD86, CD93, CDC20, CDC25B, CDC25C, CDC42, CDC7, CDCA2, CDCA5, CDCA8, CDH1, CDH12, CDH24, CDK5R1, CDK7, CDK9, CDKAL1, CEBPD, CEBPG, CELSR1, CENPE, CENPH, CENPL, CENPQ, CENPT, CEP104, CEP170, CEP192, CEP68, CEP70, CEP83, CEP85, CERT1, CES2, CETP, CFB, CFL1, CFP, CGN, CGNL1, CHAF1A, CHD1, CHD2, CHD5, CHD6, CHD7, CHD9, CHEK2, CHFR, CHL1, CHMP2B, CHMP7, CHPF, CHRM2, CHRNA1, CHRNB1, CHRNE, CHST12, CHST6, CHST8, CHSY1, CIB1, CIRBP, CKAP2, CLCN7, CLEC11A, CLEC3B, CLIC3, CLIC4, CLK1, CLU, CLYBL, CMKLR1, CNDP1, CNDP2, CNP, CNST, CNTFR, CNTN4, CNTNAP2, COBL, COG1, COMT, COPG1, COQ3, COQ4, COQ6, CORO1A, COX10, COX14, COX6C, CP, CPA3, CPA6, CPN1, CPS1, CPT1A, CPXM1, CPZ, CREB3, CRPPA, CRTAP, CSNK1D, CSNK1E, CSPG4, CSPP1, CTH, CTNND1, CTNS, CTSB, CTSC, CTSD, CTSK, CTSL, CTSO, CTSZ, CXXC4, CYP11B1, CYP1A1, CYP2B6, CYP2R1, CYP2U1, CYP3A4, CYP4B1, CYP51A1, CYP8B1, DAB2, DAPK1, DBR1, DCAF11, DCAF4, DCAF8, DCK, DCP1A, DCP1B, DCTN1, DCTN6, DCUN1D3, DDA1, DDHD1, DDHD2, DDX17, DDX21, DDX60, DEPDC5, DES, DET1, DHCR7, DHRS3, DHRS7, DHRS7C, DHRS9, DHX30, DHX33, DIAPH1, DIAPH2, DIO2, DLG1, DLG3, DLX3, DMBT1, DMD, DMGDH, DMRT2, DNAAF11, DNAJA1, DNAJA3, DNAJA4, DNAJB13, DNAJB14, DNAJB2, DNAJB5, DNAJC14, DNAJC16, DNAJC18, DNAJC21, DNAJC28, DNAJC3, DNAJC9, DNASE2, DNM1, DNM1L, DNMBP, DNPEP, DOCK1, DOCK4, DOK1, DPH2, DPH5, DPP3, DRC1, DSC3, DSE, DSG4, DSN1, DSP, DST, DUOXA2, DUS4L, DUSP1, DYRK1A, DZIP1, ECHDC1, ECI2, ECPAS, ECSIT, EDAR, EDC4, EDEM1, EDEM2, EDEM3, EEA1, EEF1A1, EEF1B2, EEF1D, EEF1G, EEF2, EGF, EHD2, EHHADH, EIF2A, EIF2AK2, EIF2S1, EIF2S3, EIF3A, EIF3B, EIF3C, EIF3D, EIF3F, EIF3H, EIF3I, EIF3L, EIF3M, EIF4B, EIF4E, EIF4EBP2, EIF4ENIF1, EIF4G1, EIF5A, EIF5B, ELF5, ELK3, ELL, ELMO3, ELOVL1, ELOVL5, ELOVL7, ELP4, EME2, EML4, ENPP2, ENTPD7, EPHX1, EPRS1, EPS15, EPS8, EPYC, ERCC1, ERCC6L2, EREG, ERF, ERG, ERN1, ETFDH, ETV3, EVC2, EVI5, EWSR1, EXD2, EXOC3L1, EXOC3L2, EXOG, EYA3, EYA4, EZH1, F10, FAAH, FAAP100, FADS1, FANCG, FASN, FAT4, FBLN7, FBN1, FBXL14, FBXL16, FBXL17, FBXL5, FBXO10, FBXO30, FBXO31, FBXO36, FBXO40, FBXO44, FBXO7, FBXO9, FCSK, FDPS, FGD1, FGD4, FHL2, FJX1, FKBP2, FKBPL, FLNA, FN3KRP, FNBP1, FNIP2, FOLR1, FOS, FOSL2, FOXO1, FOXO3, FOXO4, FOXRED1, FRS2, FSCN3, FTH1, FUBP1, FUCA1, FYN, G6PC1, GAB1, GAB2, GADD45A, GAK, GALNS, GANAB, GAS7, GATA1, GATM, GBF1, GCC2, GCK, GCLM, GCNT1, GDF5, GEMIN4, GEMIN5, GFAP, GGCX, GIT2, GLA, GLCE, GLI3, GLRA3, GMNN, GNAL, GNE, GNPAT, GNPTAB, GNS, GOLGA2, GOLGA4, GOLGB1, GOT1, GOT2, GPATCH2, GPC1, GPC3, GPC4, GPC5, GPC6, GPCPD1, GPD1, GPKOW, GPR146, GPR153, GPR157, GPR160, GPR34, GPR39, GPR45, GPR84, GPRC5A, GPRC5B, GPRC5C, GPS2, GRHPR, GRIN2B, GRIN2D, GSK3A, GSK3B, GSN, GTPBP4, HAAO, HACL1, HADH, HAND2, HAUS4, HAUS5, HBS1L, HBZ, HCN1, HCN2, HDAC10, HDAC7, HECTD1, HECTD2, HECTD4, HERC1, HERC2, HERC4, HES1, HHEX, HHIP, HIF1AN, HIP1, HLF, HMGB1, HMGXB4, HNRNPA2B1, HNRNPC, HNRNPK, HNRNPL, HNRNPU, HOMER1, HOOK1, HOOK2, HOOK3, HPGD, HPGDS, HPN, HPS3, HPSE, HPX, HSD3B7, HSF1, HSF2, HSPA13, HSPB7, HTRA3, HTT, HUS1, HYOU1, ICA1L, ID3, IDUA, IFNAR2, IFT52, IFT81, IGF2, IGF2BP3, IL11RA, IL17RE, IL1RAP, ILF2, ILKAP, INCENP, ING1, INO80D, INTS2, INTS5, INTS8, IPPK, IRAK1, IRAK4, IRF1, IRF6, IRF7, IRF8, IRS1, IRS2, ISG20L2, ISL2, ITGA7, ITGA8, ITGB1BP2, ITGB8, ITK, ITLN1, ITM2A, ITM2B, ITPR1, ITPR2, ITPR3, ITSN1, IVNS1ABP, JAK1, JMJD1C, JMJD6, JUN, JUNB, JUND, KATNA1, KATNB1, KBTBD2, KCNC3, KCNG3, KCNJ11, KCNJ2, KCNJ3, KCNJ8, KCNJ9, KCNK6, KCNQ1, KCNQ5, KHDRBS1, KIF14, KIF22, KIFC1, KITLG, KIZ, KLC1, KLF5, KLHL21, KLHL30, KLHL8, KMT2A, KMT2C, KMT2E, KNG1, KRT1, KRT2, KSR1, KTN1, L2HGDH, LAMA4, LAMB1, LAMB3, LAMB4, LAMC1, LAMC2, LAMTOR1, LAMTOR4, LARP1, LARP4, LAYN, LCAT, LCMT1, LDB1, LDB3, LDLR, LEF1, LEMD3, LGALS2, LGALS3, LGALS4, LIMK1, LIPA, LITAF, LMBRD1, LMNA, LMNB1, LMTK2, LOX, LPL, LPP, LRP2, LRRK2, LTA4H, LTBP1, LTC4S, LTV1, LUM, LYL1, LYVE1, LZTFL1, M6PR, MACF1, MADCAM1, MAK16, MALT1, MAN2B2, MAP4, MAP7D1, MAP7D3, MAP9, MAPK15, MAPK7, MARK1, MARVELD3, MAS1, MASP1, MATR3, MAU2, MBD1, MBD2, MBD4, MBL2, MBNL1, MBP, MBTPS2, MCHR1, MCM3, MCM6, MDH1, MDH2, MDM2, MECOM, MECP2, MED13, MED20, MED22, MED26, MED6, MEF2A, MEF2C, MEF2D, MELK, MEP1B, MGAM, MGAT1, MGAT2, MGAT3, MGAT4C, MGRN1, MICAL1, MICALL1, MINK1, MIOX, MITF, MKKS, MLH1, MLKL, MLX, MMD, MMP1, MMP11, MMP13, MMP14, MMP3, MMP9, MOCS1, MPHOSPH10, MPO, MPV17L, MPZ, MRPL38, MRPL39, MRPL44, MRPL53, MRPL55, MRPS26, MRPS31, MRPS35, MSH6, MSL3, MSLN, MSN, MT-ND4, MT-ND5, MTHFD2, MTSS1, MUC2, MUC5AC, MUL1, MUS81, MUTYH, MX1, MYBPC1, MYBPC2, MYBPC3, MYC, MYD88, MYL1, MYL11, MYL9, MYLK, MYO10, MYO5A, MYO6, NAAA, NAF1, NAMPT, NAT8, NAV2, NAXD, NBAS, NCAPD3, NCAPH2, NCK1, NDEL1, NDST1, NDUFA10, NDUFA9, NDUFAF2, NDUFAF5, NDUFS1, NDUFS3, NDUFS8, NDUFV1, NEB, NEDD4L, NEIL1, NEIL3, NEK2, NEK6, NEK7, NF1, NF2, NFIA, NFIB, NFKB1, NFKB2, NFKBIA, NFKBIE, NFKBIL1, NFKBIZ, NFX1, NFYC, NIN, NIT2, NKTR, NLRP12, NNMT, NOB1, NOCT, NOP56, NOP9, NOS1, NOSIP, NOTCH1, NOTCH3, NPEPL1, NPHP4, NPM1, NPNT, NPR3, NPRL2, NPRL3, NQO2, NR1D1, NRF1, NRIP1, NRP2, NSA2, NSRP1, NSUN2, NTAN1, NUDT19, NUDT5, NUMBL, NUP153, NUP43, NUS1, OAZ2, OGG1, OGN, OLA1, OMD, OMG, ORC5, OSMR, OTUD1, OTUD4, P2RX7, P2RY4, P4HA1, PAICS, PAK1, PAK2, PAK6, PALM2AKAP2, PAN2, PAOX, PAPPA2, PARD3, PARN, PARP16, PAXBP1, PBK, PBX2, PCF11, PCIF1, PCLO, PCSK1, PCSK2, PCYT2, PDCD4, PDE3A, PDE3B, PDE4A, PDE4DIP, PDE7A, PDGFA, PDGFB, PDHX, PDP1, PDPK1, PECR, PENK, PER1, PERP, PFKFB1, PFKFB2, PGAM5, PGLYRP1, PGM2, PGM5, PHACTR3, PHACTR4, PHB1, PHF20, PHOSPHO1, PHRF1, PIAS4, PICALM, PIF1, PIGN, PIKFYVE, PIM3, PINX1, PITX2, PKLR, PKP2, PLAG1, PLAT, PLCG2, PLCL2, PLEKHG5, PLK1, PLK2, PLK4, PLOD2, PLOD3, PLP1, PLS3, PLTP, PMCH, PMS2, PNCK, PNISR, PNPLA8, PNRC2, PODXL, POFUT3, POLE4, POLH, POLI, POLK, POLM, POMK, POP1, POPDC1, POR, PPP1R10, PPP1R18, PPP1R1A, PPP1R26, PPP1R3A, PPP1R9B, PPP4R1, PPP4R2, PPWD1, PRAG1, PRC1, PRDX1, PREX1, PRKCA, PRKCD, PRKCH, PRKCI, PRKCSH, PRKCZ, PRKD1, PRKX, PRLR, PRMT1, PRMT6, PRMT7, PRMT9, PRODH, PRPF38B, PRPH, PRR5, PRSS23, PRSS36, PSD, PSMB1, PSMB5, PSMD5, PSME2, PSME3, PSME4, PSMF1, PTAFR, PTAR1, PTGER3, PTGER4, PTGES2, PTN, PTP4A2, PTPDC1, PTPN11, PTPRD, PTPRK, PTPRM, PTPRQ, PTPRR, PTPRS, QKI, QPCT, QTRT2, RAB27A, RAB28, RAB30, RAB32, RAB33B, RAB37, RAB39B, RAB3B, RAB6A, RAB8B, RABEPK, RAC3, RACK1, RAD18, RAD50, RAF1, RAI1, RALGDS, RAN, RANBP3, RANGAP1, RAP1A, RAP1GAP2, RAP2B, RAPGEF5, RASA3, RASAL2, RASD1, RASGRP3, RASL11B, RASSF1, RB1CC1, RBBP6, RBM26, RBM27, RBP4, RCC1, RDH16, RECQL5, RELN, REM1, RERE, REST, RETN, RETSAT, RFC1, RFT1, RFWD3, RFX5, RGL2, RGMA, RHOA, RHOB, RIC1, RIOK2, RIPK3, RIPK4, RNASE4, RNASEH2A, RND1, RND3, RNF11, RNF111, RNF144A, RNF149, RNF152, RNF167, RNF169, RNF170, RNF180, RNF19A, RNF26, RNF5, RNLS, RNPEP, RNPS1, ROBO1, ROBO3, ROCK1, ROCK2, RPAP2, RPF1, RPF2, RPGR, RPH3A, RPH3AL, RPP40, RRBP1, RREB1, RRM1, RRP8, RSF1, RTN1, RTN3, RXYLT1, RYR1, RYR3, S100A10, SACS, SAXO4, SBK1, SCAMP1, SCARB1, SCML2, SCN4B, SCN8A, SCNN1B, SCNN1G, SCPEP1, SCYL2, SDC4, SDCBP, SEC24B, SEC61A1, SELENBP1, SENP5, SERBP1, SESN2, SETD7, SF1, SF3B6, SFRP1, SFRP2, SFRP5, SGCA, SGCD, SGF29, SGIP1, SGK1, SGK3, SGO1, SGO2, SH3BP2, SH3BP4, SH3GLB1, SH3YL1, SHANK2, SHC1, SHC4, SHQ1, SIAE, SIAH2, SIK1, SIN3A, SIX4, SKIL, SLC16A1, SLC16A10, SLC16A12, SLC16A14, SLC16A3, SLC16A5, SLC16A6, SLC17A9, SLC22A15, SLC22A16, SLC22A23, SLC25A26, SLC25A38, SLC26A11, SLC35A2, SLC35A4, SLC35E2B, SLC35E4, SLC37A4, SLC38A10, SLC43A1, SLC43A2, SLC44A3, SLC45A3, SLC4A7, SLC7A4, SLC7A6, SLC7A7, SLIT2, SLU7, SMAD1, SMAD4, SMAD6, SMARCAD1, SMARCE1, SMC1A, SMC2, SMC4, SMO, SMUG1, SNAP25, SNAPC2, SNAPC5, SNCAIP, SNRNP70, SNRPA, SNRPC, SNX15, SNX16, SNX20, SOCS4, SOD2, SOX9, SP3, SPAG1, SPATA2, SPATA7, SPG11, SPG21, SPG7, SPHK1, SPINT1, SPOP, SPPL2A, SPPL2B, SPR, SPRY1, SPRY2, SPRY3, SPTB, SRC, SRCAP, SRD5A1, SRD5A3, SRF, SRMS, SRP14, SRP68, SRP72, SRPK1, SRPX2, SRSF10, SRSF2, SRSF7, SRXN1, SSR1, SSR2, SSU72, ST3GAL2, ST8SIA5, STAB1, STARD9, STAT2, STAT3, STAT5B, STAU1, STEAP1, STEAP2, STEAP4, STIM1, STIM2, STIP1, STRBP, STX6, STX8, STYK1, SUFU, SUPT20H, SUPT7L, SVIL, SWAP70, SYNE1, SYNE2, SYNPO, SYT15, SYT3, SYT4, SYT8, TACC1, TACC2, TACO1, TADA2B, TAF1, TAF12, TAF4, TAF6, TAF7, TAF8, TAGLN, TANK, TARBP2, TBC1D1, TBC1D7, TBCA, TBCCD1, TBK1, TBX18, TBX6, TCAP, TCF7L1, TCF7L2, TCTN2, TDG, TDRD3, TECTA, TEF, TEFM, TEKT1, TEKT2, TEP1, TF, TFB2M, TFCP2, TFDP1, TFE3, TG, TGFB2, TGFBR2, TGFBR3, TGIF1, TGM1, TGM4, TH, THBS1, THOC2, TICAM1, TIE1, TIMELESS, TIMM10B, TIMM17A, TIMM23, TIMM44, TIMP3, TLL1, TMOD1, TMPRSS2, TMSB4X, TNK1, TNNI2, TNNI3, TNNT3, TNS1, TOB1, TOMM22, TOP1, TOP2A, TOPORS, TP53I3, TPM1, TPM3, TPM4, TPP2, TRADD, TRAF1, TRAF4, TRAF6, TRAK1, TRAM1, TREM2, TREX2, TRIM36, TRIM39, TRIM59, TRIM69, TRIM72, TRIM8, TRPC4AP, TRPM2, TRPM8, TRPV2, TRPV4, TSEN34, TSNARE1, TSPAN1, TSPAN14, TSPAN3, TSPAN4, TSPAN6, TTC19, TTLL7, TTLL9, TTN, TUBB, TUBD1, TXNIP, TYRP1, TYW5, U2AF2, U2SURP, UAP1, UBC, UBE2Q1, UBE2U, UBE3C, UBE4A, UBLCP1, UBR1, UBR2, UBR3, UGCG, UMOD, UPK1B, URB2, URI1, USP25, USP47, USP48, USP6NL, UTP15, UTP20, VAV1, VDAC1, VDAC2, VDAC3, VEGFA, VIL1, VIM, VIPR1, VKORC1, VLDLR, VMP1, VPS13B, VPS26A, VPS41, VPS52, VPS54, VTN, WASF3, WASHC1, WEE1, WNT11, WSB1, XPO5, XPOT, XRCC4, XYLT2, YJU2B, YTHDC1, YTHDC2, ZBTB2, ZBTB26, ZBTB38, ZBTB39, ZBTB40, ZCCHC8, ZFAND4, ZFHX2, ZFHX4, ZFR, ZFYVE1, ZMAT5, ZNF326, ZWILCH, ZYX
Column: Table_3.xlsx-C_CHXvsControl-KO_Name
Caption: 419 were downregulated (|log2FC| ≥ 1, padj value < 0.05) ( Figure 1A ; **Table S3**)  Click here for additional data file

Genes (1367): A4GNT, ABAT, ABCA1, ABCB5, ABCB7, ABCC1, ABCC3, ABCC4, ABCC5, ABCF2, ABCF3, ABHD11, ABHD2, ABHD6, ABI2, ABL1, ABR, ABTB3, ACAA1, ACACA, ACACB, ACMSD, ACOD1, ACOT11, ACOT7, ACOX1, ACP5, ACTA1, ACTA2, ACTC1, ACY1, ADAM12, ADAM33, ADAM9, ADAMTS1, ADAMTS5, ADAMTS7, ADAMTS9, ADGRA3, ADGRB1, ADGRE1, ADGRG2, ADGRL3, ADGRL4, ADPRM, ADPRS, AFF1, AFF4, AGL, AGPAT5, AGR3, AGTR2, AGXT, AGXT2, AHR, AKAP12, AKAP13, AKAP8, AKR1D1, AKT1, ALG11, ALG5, ALOX5, AMOT, AMPH, ANKIB1, ANKRD27, ANKRD28, ANKRD44, ANKRD52, ANLN, ANXA1, ANXA3, ANXA4, ANXA6, AOAH, AP1B1, AP1S3, AP2M1, AP4E1, AP5B1, APEH, APEX2, APH1A, APLF, APLN, APLNR, APOB, APOE, AQP1, ARF1, ARGLU1, ARHGAP10, ARHGAP32, ARHGAP39, ARHGAP9, ARHGEF18, ARHGEF28, ARHGEF37, ARID2, ARID4B, ARL4A, ARL5B, ARL5C, ARNT, ARPC2, ARPC3, ARSG, ASB11, ASB12, ASB14, ASB18, ASB2, ASB6, ASB8, ASCC2, ATF5, ATG3, ATOH8, ATP12A, ATP13A1, ATP2A1, ATP2A2, ATR, ATXN10, AURKA, AURKB, AXIN1, B3GALT1, B3GALT2, B3GNT5, B3GNT7, B4GALT1, BAAT, BACE1, BAD, BAG2, BARD1, BAX, BBS12, BBS5, BBS9, BCL10, BCL2L10, BCL3, BDNF, BHMT, BICD1, BICDL1, BID, BLNK, BMP2, BMP4, BMP6, BMS1, BNIP1, BNIP3, BOC, BRAF, BRD2, BRD4, BRPF3, BTBD10, BTBD7, BTBD9, BUB1, C1GALT1, C1QB, C1QC, C1R, C1S, C2, C3, C5, C9, CA2, CABIN1, CACNA1A, CACNA1S, CACNB2, CALCR, CALD1, CALR, CAMK1, CAMK2B, CAND1, CAPN1, CAPN15, CAPN8, CAPN9, CASP10, CASP2, CASP3, CASP6, CASP7, CAST, CAV1, CAV2, CBL, CBR1, CCDC15, CCDC61, CCDC92, CCN1, CCN2, CCNA2, CCNB1, CCND2, CCNG2, CCNT1, CCT5, CCT8, CD109, CD34, CD69, CD84, CD86, CD93, CDC20, CDC25B, CDC25C, CDC6, CDC7, CDCA2, CDCA5, CDCA8, CDH24, CDH6, CDK7, CDK9, CDKAL1, CEBPD, CEBPG, CENPE, CENPF, CENPH, CENPL, CENPQ, CENPT, CEP104, CEP192, CEP83, CEP85, CERT1, CES2, CETP, CFB, CFL1, CFP, CGN, CGNL1, CHAF1A, CHD1, CHD2, CHD5, CHD6, CHD7, CHD9, CHFR, CHMP2B, CHMP7, CHPF, CHRNA1, CHRNB1, CHRNE, CHST12, CHST6, CHST8, CIB1, CIRBP, CKAP2, CKS1B, CLCN7, CLEC11A, CLEC3B, CLIC3, CLIC4, CLK1, CLU, CLYBL, CMKLR1, CNDP1, CNP, CNST, CNTFR, CNTN4, CNTNAP2, COBL, COMT, COPG1, COQ3, COQ4, COQ6, CORO1A, COX10, COX14, CP, CPA3, CPA6, CPN1, CPT1A, CPXM1, CPZ, CREB3, CRHR2, CRPPA, CRTAP, CSNK1E, CSPP1, CST7, CSTF1, CTH, CTNND1, CTSB, CTSC, CTSD, CTSK, CTSL, CTSO, CTSZ, CWC22, CXXC4, CYP11B1, CYP1A1, CYP2B6, CYP2R1, CYP2U1, CYP46A1, CYP4B1, CYP51A1, CYP8B1, DAB2, DAPK1, DCAF11, DCAF4, DCK, DCP1A, DCP1B, DCP2, DCTN6, DCUN1D3, DDB1, DDHD1, DDHD2, DDX17, DDX21, DEGS1, DEPDC5, DES, DHCR7, DHRS3, DHRS7, DHRS7C, DHX30, DIAPH1, DIAPH2, DIO2, DIS3L, DLG3, DLX2, DLX3, DMBT1, DMD, DMGDH, DNAAF11, DNAI7, DNAJA1, DNAJA3, DNAJA4, DNAJB1, DNAJB14, DNAJB2, DNAJB5, DNAJC14, DNAJC16, DNAJC18, DNAJC21, DNAJC22, DNAJC28, DNAJC3, DNAJC9, DNM1, DNMBP, DNPEP, DOCK4, DOK1, DPH2, DPH5, DSC3, DSN1, DSP, DST, DUS1L, DUS4L, DUSP1, DYRK1A, ECHDC1, ECI2, EDC3, EDC4, EDEM2, EDEM3, EDNRB, EEA1, EEF1A1, EEF1B2, EEF1D, EEF1G, EEF2, EEF2K, EGF, EIF2S1, EIF3A, EIF3B, EIF3C, EIF3D, EIF3F, EIF3H, EIF3I, EIF3L, EIF3M, EIF4B, EIF4E, EIF4EBP2, EIF4G1, EIF5A, ELF5, ELL, ELMO3, ELOVL1, ELOVL5, ELOVL7, ELP4, EME2, EML4, ENPP2, EPHX1, EPRS1, EPS15, EPS8, EPYC, ERCC1, ERCC6L2, EREG, ERF, ERG, ETV3, EVC2, EWSR1, EXD2, EXOC3L1, EXOC3L2, EXOG, EXT1, EYA3, EYA4, EZH1, F10, F2, FAAP100, FADS1, FANCB, FANCG, FASN, FAT4, FBLN7, FBXL14, FBXL16, FBXL17, FBXL3, FBXL5, FBXO30, FBXO36, FBXO40, FBXO44, FBXO7, FBXO9, FBXW5, FCSK, FDPS, FGA, FGB, FGG, FJX1, FKBP14, FKBPL, FLNA, FN3KRP, FNBP1, FNIP2, FOLR1, FOS, FOSL2, FOXO1, FOXO4, FOXO6, FRS2, FSCN3, FTH1, FUBP1, FUCA1, G6PC1, GAB2, GADD45A, GALC, GALNS, GAS6, GAS7, GATM, GC, GCK, GCLC, GCLM, GDF5, GEMIN5, GEMIN8, GFAP, GGCX, GLA, GMNN, GNAL, GNPTAB, GNS, GOLGA1, GOLGA2, GOLGA4, GOT1, GPAA1, GPATCH2, GPC3, GPC4, GPC5, GPC6, GPCPD1, GPD1, GPKOW, GPR146, GPR153, GPR157, GPR160, GPR34, GPR39, GPR84, GPRC5A, GPRC5B, GPRC5C, GPRC6A, GPS2, GRHPR, GRIN2B, GSK3B, GSN, GTPBP4, H2BC21, HAAO, HACL1, HADH, HAUS3, HAUS4, HAUS5, HBS1L, HBZ, HCN1, HCN2, HDAC10, HDAC7, HECW1, HES1, HHEX, HIP1, HLCS, HLF, HMGXB4, HNRNPA2B1, HNRNPC, HNRNPK, HNRNPL, HNRNPR, HOMER1, HOOK2, HOOK3, HPS3, HPSE, HPX, HSD3B7, HSF1, HSF2, HSPA13, HSPB7, HUS1, HYOU1, ICA1L, ID3, IDS, IDUA, IFNAR2, IFT52, IFT81, IGF2, IL17RE, IL1RAP, ILF2, ILF3, ILKAP, INCENP, ING1, INSRR, INTS2, INTS5, IPPK, IRAK1, IRAK4, IRF1, IRF6, IRF7, IRF8, IRS1, IRS2, ISG20L2, ISL2, ITGB1BP2, ITGB8, ITLN1, ITM2A, ITM2B, ITPR1, ITPR3, ITSN1, IVNS1ABP, JAK1, JMJD1C, JUN, JUNB, JUND, KATNB1, KBTBD2, KCNJ11, KCNJ2, KCNJ3, KCNJ5, KCNJ8, KCNK6, KCNQ1, KERA, KHDRBS1, KIF14, KIF22, KIFC1, KITLG, KIZ, KLC1, KLF2, KLHL21, KLHL30, KLHL31, KLHL32, KLHL8, KMT2A, KMT2C, KNG1, KRT1, KRT2, KSR1, L2HGDH, LAMA4, LAMB3, LAMB4, LAMC2, LAMTOR1, LARP1, LARP4, LAYN, LCAT, LCMT1, LDB1, LDB3, LDLR, LEF1, LEMD3, LGALS2, LGALS3, LGALS4, LIPT1, LITAF, LMBRD1, LMNA, LMNB1, LOX, LPL, LPP, LRP2, LRRC49, LRRK2, LSG1, LSP1, LTA4H, LTBP1, LTV1, LUM, LYL1, LYVE1, LZTFL1, MADCAM1, MAK, MAK16, MALT1, MAN2B2, MAP7D1, MAP7D3, MAP9, MAPK15, MAPK7, MARK1, MARVELD3, MAS1, MASP1, MATN3, MATR3, MBD2, MBD3, MBD4, MBL2, MBNL1, MBP, MBTPS2, MCM2, MCM3, MCM6, MCM9, MDH1, MDH2, MDM2, MED13, MED20, MED22, MED26, MED6, MED7, MEF2A, MEF2C, MEIS1, MELK, MEP1B, MGAM, MGAT1, MGAT3, MGAT4C, MGP, MGRN1, MICAL1, MIOX, MITF, MKI67, MLH1, MLKL, MLX, MMD, MMP1, MMP13, MMP14, MMP3, MMP9, MOCS1, MOGS, MPV17L, MPZ, MRAS, MRPL44, MRPL45, MRPL53, MRPS26, MRPS31, MRPS35, MSH6, MSL3, MSLN, MSN, MT-ND4, MT-ND5, MTHFD1L, MTHFD2, MTMR9, MTSS1, MUC2, MUC5AC, MUS81, MUTYH, MYBPC1, MYBPC2, MYBPC3, MYC, MYD88, MYL1, MYL11, MYL9, MYLK, MYO10, MYO6, NAAA, NAMPT, NAPEPLD, NAT8, NAV2, NAXD, NCAPD3, NCAPH2, NCK1, NDEL1, NDST1, NDUFA10, NDUFA9, NDUFAF2, NDUFS3, NDUFV1, NEB, NEDD4L, NEIL1, NEIL3, NEK7, NFIA, NFIB, NFIX, NFKB1, NFKB2, NFKBIA, NFKBIL1, NFKBIZ, NFX1, NIN, NIT2, NLRP12, NMD3, NNMT, NOB1, NOCT, NOM1, NOP56, NOS1, NOSIP, NOTCH1, NPEPL1, NPHP4, NPM1, NPRL2, NPRL3, NR1D1, NRDC, NRIP1, NRP2, NSA2, NSRP1, NSUN2, NTAN1, NUDT16, NUDT19, NUDT5, NUMBL, NUP153, NUP43, NUS1, OAZ2, OCLN, OGG1, OGN, OLA1, OMD, OMG, ORC5, OSMR, OTUD1, OTUD4, P2RX7, P2RY4, P4HA1, PAICS, PAK1, PAK2, PAK6, PALM2AKAP2, PAN2, PAPPA2, PARD3, PARN, PARP16, PAXBP1, PBK, PCF11, PCIF1, PCLO, PCNT, PCSK1, PCYT2, PDCD4, PDE3A, PDE4A, PDE4DIP, PDE7A, PDGFA, PDGFB, PDHX, PDP1, PENK, PER1, PERP, PFKFB1, PFKFB2, PGAM5, PGAP1, PGLYRP1, PGM2, PGM5, PHACTR3, PHACTR4, PHB1, PHF20, PHOSPHO1, PHRF1, PIAS4, PICALM, PIKFYVE, PIM3, PINX1, PIP5KL1, PITX2, PJA2, PKLR, PKP2, PLAAT3, PLAG1, PLAT, PLCG2, PLEC, PLEKHG5, PLK1, PLK2, PLK4, PLOD2, PLOD3, PLP1, PLS3, PLTP, PLVAP, PMCH, PMS2, PNCK, PNISR, PNPLA8, PNRC2, PODXL, POFUT3, POLH, POLM, POMK, POP1, POPDC1, POR, PPP1R10, PPP1R18, PPP1R1A, PPP1R26, PPP1R35, PPP1R3A, PPP1R9B, PPP4R1, PPWD1, PRAG1, PRC1, PRCP, PREX1, PRKCH, PRKCSH, PRKD1, PRMT1, PRMT6, PRMT7, PRMT9, PRODH, PRODH2, PRPF38B, PRPH, PRR5, PRSS23, PRSS36, PSD, PSMB3, PSME3, PSME4, PSMF1, PTAFR, PTAR1, PTGER3, PTGER4, PTGES2, PTN, PTP4A2, PTPDC1, PTPN11, PTPRM, PTPRQ, PTPRR, PTPRS, PUF60, QKI, QPCT, QTRT2, RAB14, RAB27A, RAB30, RAB32, RAB37, RAB39B, RAB3B, RAB6A, RAB8B, RABEP1, RABEPK, RABGGTB, RAC3, RACK1, RAD18, RAD9A, RAF1, RAG2, RAI1, RALGDS, RAN, RANBP3, RANGAP1, RAP1A, RAP2B, RAPGEF5, RASA3, RASAL2, RASD1, RASGRP1, RASGRP3, RASL11B, RASSF1, RBBP6, RBP4, RCC1, RDH13, RDH16, RECQL4, RELA, RELN, REM1, REST, RETN, RETSAT, RFC1, RFWD3, RFX5, RGL2, RGMA, RHOB, RIOK2, RIPK3, RNASEH2A, RND1, RND3, RNF11, RNF111, RNF149, RNF152, RNF167, RNF169, RNF170, RNF180, RNF182, RNF19A, RNF26, RNF34, RNF43, RNF5, RNPEP, RNPS1, ROCK2, RPAP1, RPAP2, RPF1, RPF2, RPGR, RPH3AL, RPP40, RRBP1, RRM1, RSF1, RSPO1, RTN1, RTN3, RXYLT1, RYK, RYR3, SACS, SAXO4, SBK1, SCARB1, SCN4B, SCNN1B, SCPEP1, SDC4, SDCBP, SEC24B, SEC61A1, SELENBP1, SENP5, SERBP1, SESN2, SETD7, SF1, SF3B6, SFRP1, SFRP2, SFRP5, SGF29, SGIP1, SGK1, SGK3, SGO1, SGO2, SH3BP4, SH3GLB1, SHANK2, SHC1, SHC4, SHPK, SHQ1, SIAE, SIK1, SIN3A, SKIL, SLC16A1, SLC16A10, SLC16A14, SLC16A3, SLC16A5, SLC16A6, SLC22A15, SLC25A26, SLC25A38, SLC26A11, SLC26A6, SLC35A2, SLC35A4, SLC35E4, SLC38A10, SLC43A1, SLC43A2, SLC44A3, SLC45A3, SLC4A7, SLC6A2, SLC7A4, SLC7A6, SLC7A7, SLIT2, SLU7, SMAD1, SMAD4, SMARCAD1, SMARCE1, SMC1A, SMC2, SMC4, SMO, SNAP25, SNAPC5, SNCAIP, SNRNP70, SNRPA, SNRPC, SNX15, SNX16, SNX17, SNX20, SOCS4, SPART, SPAST, SPATA2, SPATA7, SPG7, SPHK1, SPINT1, SPPL2A, SPPL2B, SPRY1, SPRY2, SPRY3, SPTB, SRC, SRCAP, SRD5A1, SRF, SRP14, SRP68, SRPX2, SRSF10, SRSF2, SRSF7, SSR2, SSU72, ST3GAL2, STAB1, STAT2, STAT3, STAU1, STEAP1, STEAP4, STIM1, STIM2, STIP1, STRBP, STX16, STX6, STX8, SUPT20H, SUPT7L, SVIL, SWAP70, SYNE1, SYNE2, SYNPO, SYT15, SYT3, SYT8, TACC1, TACO1, TAF12, TAF4, TAF7, TAGLN, TANK, TARBP2, TBC1D7, TBCA, TBCCD1, TBK1, TBX6, TCAP, TCTN2, TDG, TDRD3, TEF, TEFM, TEKT1, TF, TFAP2C, TFCP2, TFDP1, TFE3, TG, TGFB2, TGFBR2, TGIF1, TGM1, TGM2, TGM3, TGM4, THBS1, TICAM1, TIE1, TIMELESS, TIMM10B, TIMM17A, TIMM23, TIMM44, TIMP3, TLL1, TMLHE, TMOD1, TMPRSS2, TMPRSS4, TMSB4X, TNK1, TNKS, TNNT3, TNS1, TOB1, TOP1, TOP2A, TP53I3, TPM1, TPM2, TPM3, TPM4, TPP2, TRADD, TRAF1, TRAF4, TRAF6, TRAM1, TREM2, TRIM36, TRIM59, TRIM69, TRIM8, TRPM2, TRPM8, TRPV2, TSPAN1, TSPAN12, TSPAN15, TSPAN3, TSPAN4, TSPAN5, TTC19, TTLL7, TTLL9, TTN, TUBB, TUBD1, TWIST1, TXNIP, TYW5, U2AF2, UAP1, UBC, UBE2Q1, UBE2U, UBE3C, UBLCP1, UBR1, UBR3, UFD1, UGCG, UMOD, UPK1B, URB2, USP48, USP6NL, UTP15, UTP20, UVRAG, VAMP7, VAV1, VDAC2, VEGFA, VIM, VIPR1, VKORC1, VLDLR, VMP1, VPS41, VPS54, VTN, VWF, WASHC1, WEE1, WNT11, WSB1, XPO5, XPOT, XRCC1, XRCC4, YJU2B, YTHDC1, ZBTB2, ZBTB26, ZBTB38, ZBTB39, ZCCHC8, ZFAND4, ZMAT5, ZNF326, ZWILCH, ZYX
Column: Table_3.xlsx-D_TH_CHXvsControl-KO_Name
Caption: 419 were downregulated (|log2FC| ≥ 1, padj value < 0.05) ( Figure 1A ; **Table S3**)  Click here for additional data file

Paper: PMC9937655
